Paper: PMC8792442
Source: Rummagene, which extracts columns of genes from supplementary tables. Genes are given as human symbols even where the study used another organism, and not in the table's order.

Column: NIHMS1767152-supplement-10.xlsx-CAFhi_vs_CAFlow_genes-Gene_name
Caption: tissue composition and structure were significantly distinctive of each clinical group (p < 0.05; **Table S3**)
Genes (151): LAMA3 COMP FBLN5 COL15A1 HMCN2 COL6A5 DPT CCN1 ECM1 OIT3 COL28A1 PCOLCE LTBP4 SRPX2 COL23A1 LAMB2 FGB TUFT1 THBS2 OGN MFGE8 COL12A1 PRG4 LAMA1 LAMA5 LAMA2 COL6A6 TECTA LTBP2 HMCN1 NPNT EFEMP1 COL22A1 FGL2 EFEMP2 COL6A2 LAMC1 THBS1 CD4 EMILIN1 CHADL CRELD1 COL9A3 COL17A1 EMILIN2 FGG COL9A1 FBN1 SPARC SBSPON MUC5AC COL1A2 COL24A1 COL4A4 MUC4 GP2 COL3A1 COL6A1 FMOD COL4A5 COL25A1 FBLN1 LAMB1 IMPG2 MMRN2 EDIL3 THSD4 MUC17 POSTN FRAS1 ENAM IMPG1 TGFBI HAPLN1 SPON1 NID1 COL1A1 IGFBP7 COL14A1 COL18A1 LUM COL6A3 AGRN COL11A2 COL9A2 COL13A1 VCAN LAMC2 UMODL1 COL2A1 LTBP1 CHI3L1 BGN VTN ELN MGP TINAGL1 ACAN LAMA4 MUC3A ASPN MFAP4 COL5A1 MXRA5 CTHRC1 LAMB3 MUC6 CILP NID2 THBS3 HSPG2 PXDN ANOS1 FBN3 COL4A6 COL7A1 COL27A1 LAMB4 TNXB COL8A2 ADIPOQ COL4A3 COL4A2 TFPI2 MATN2 FBN2 MATN3 DCN COL21A1 COL19A1 COL11A1 VWF COL8A1 AEBP1 FN1 VWA1 TNC COL5A2 COLQ MFAP5 EMILIN3 FBLN2 PODN COL4A1 MMRN1 COL10A1 COL5A3 SRPX ABI3BP PRELP COL16A1

Column: NIHMS1767152-supplement-9.xlsx-Sheet1-Metal-Conjugated_Antibodies
Caption: each RAHBT TMA using a 37-plex metal-conjugated antibody staining panel (Figure 2B; Figure S1; **Table S2**)
Genes (22): VIM MMP9 KRT7 SMN1 KRT5 CD44 PTPRC SLC2A1 IDO1 CD8A MPO MT-CO2 CD36 HIF1A PECAM1 CD4 CD14 ERBB2 CD68 CDH1 FAP AR
